Paper: PMC12259565
Source: Rummagene, which extracts columns of genes from supplementary tables. Genes are given as human symbols even where the study used another organism, and not in the table's order.

Column: Table_1.docx-0-Gene
Genes (5): AQP1, ATP1A1, GAPDH, GJA1, TJP1
